Paper: PMC7883673
Gene lists read by software from the paper's tables and supplementary files (Rummagene). Names were converted to human gene symbols, whatever the organism studied; row order is not kept.

Column: fonc-10-586789.nxml--Cancer_types
Genes (8): ALKBH3, ALKBH5, FTO, GC, IGF2BP2, METTL14, YTHDF1, YTHDF3
